Paper: PMC12325682
Gene lists read by software from the paper's tables and supplementary files (Rummagene). Names were converted to human gene symbols, whatever the organism studied; row order is not kept.

Column: 41420_2025_2659_MOESM1_ESM.docx-0-Primer
Genes (5): IL6R, IL6, IL10, GAPDH, CCL2
